Gene lists read by software from the paper's tables and supplementary files (Rummagene). Names were converted to human gene symbols, whatever the organism studied; row order is not kept.

Genes (8): CD34 CDH5 FLT1 GAPDH GATA2 KDR PECAM1 VWF
Column: scrt232.pdf-3-GAPDH

Paper: PMC3854854
